Paper: PMC5152586
Source: Rummagene, which extracts columns of genes from supplementary tables. Genes are given as human symbols even where the study used another organism, and not in the table's order.

Column: v1.xml-Table_1-Spectral_Count_Sum
Genes (129): ACTB, ACTC1, CCAR2, CDC5L, CSE1L, DDX17, DDX39B, DDX5, DHX15, DHX30, DHX9, DIS3, EEF1A1, EEF2, EFTUD2, EIF4A1, EIF4A3, EIF5A, ELAVL1, ERH, FAM120A, FASN, FUS, G3BP1, GTF2I, H2AC4, H2BC12, H4C1, HMGB1, HNRNPA1, HNRNPA2B1, HNRNPA3, HNRNPAB, HNRNPC, HNRNPD, HNRNPDL, HNRNPF, HNRNPH1, HNRNPH3, HNRNPK, HNRNPL, HNRNPM, HNRNPR, HNRNPU, HNRNPUL1, HNRNPUL2, HSP90AB1, HSPA1A, HSPD1, IGF2BP1, IGF2BP3, ILF2, ILF3, KHSRP, KPNA1, KPNB1, KRT16, LARP1, LRPPRC, MATR3, MCM3, MIF, MRPS35, MSH2, NONO, NPM1, NUCLEOLIN, PABPC1, PABPC4, PABPN1, PAIP1, PARP1, PCBP1, PCBP2, PHB2, PPM1B, PRMT1, PTBP1, QKI, RALY, RAVER1, RBBP7, RBM14, RBM39, RBM45, RBM4B, RBMX, RPA2, RPL11, RPL13, RPL8, RPLP0, RPLP1, RPLP2, RPS10, RPS13, RPS14, RPS16, RPS18, RPS19, RPS20, RPS25, RPS3, RPS4X, RPS5, RPS7, SFPQ, SLC25A5, SNRNP200, SNRPD1, SNRPD2, SNRPD3, SRRT, SRSF3, SSBP1, SYNCRIP, TARDBP, THRAP3, TRIM28, TUBA1B, TUBB, U2SURP, UBB, USP7, USP9X, XPO5, XRCC6, YBX1, ZC3H4
